Source: Rummagene, which extracts columns of genes from supplementary tables. Genes are given as human symbols even where the study used another organism, and not in the table's order.

Genes (10): C4B C4A HP APOA1 TTR ITIH2 FGG APOA4 CLU ORM1
Column: diagnostics-11-00917.nxml--Gene
Caption: relapsed pediatric HL patients found 16 differentially abundant spots (p < 0.05, Student’s t-test) (**Table 2**)  Differentially abundant proteins in plasma-derived EVs between patients with non-relapsed and relapsed pediatric HL of the explorative groupsITIH2C4BC4AFGGIGHMORM1TTRAPOA1CLUAPOA4HP

Paper: PMC8223799
